Paper: PMC8688586
Source: Rummagene, which extracts columns of genes from supplementary tables. Genes are given as human symbols even where the study used another organism, and not in the table's order.

Column: v1.xml-Table_1-Function_in_the_TME
Genes (23): RB1, ITK, BCL6, CTSD, IDO1, CD86, PDCD1LG2, NFKB1, CREB1, MYC, SERPINB9, FASLG, CDKN1B, ICAM1, CCL2, CCL5, CXCL9, CD80, JUN, CTSS, CXCL10, FOS, CXCL11
